Paper: PMC4935931
Gene lists read by software from the paper's tables and supplementary files (Rummagene). Names were converted to human gene symbols, whatever the organism studied; row order is not kept.

Column: v1.xml-Table_2-Site
Genes (9): TP53, BRCA2, ATM, PIK3CA, BRCA1, PTEN, MTOR, KRAS, CTNNB1
